Paper: PMC12366020
Source: Rummagene, which extracts columns of genes from supplementary tables. Genes are given as human symbols even where the study used another organism, and not in the table's order.

Column: 13287_2025_Article_4549.nxml-Table_2-CD_Marker
Genes (9): VCAM1, ANPEP, CD34, CD58, CD44, ICAM1, TFRC, ITGB1, THY1
